Paper: PMC6996679
Gene lists read by software from the paper's tables and supplementary files (Rummagene). Names were converted to human gene symbols, whatever the organism studied; row order is not kept.

Column: DM2020-9696285.nxml--TFs
Caption: of these TFs with LINC00284 was analyzed based on the GEO and TCGA databases (**Table 4**)  Spearman correlation analysis between transcription factors and LINC00284rSOX9MYBTFAP2AEHFGRHL2ELF3
Genes (6): EHF, ELF3, GRHL2, MYB, SOX9, TFAP2A
